Source: Rummagene, which extracts columns of genes from supplementary tables. Genes are given as human symbols even where the study used another organism, and not in the table's order.

Genes (34): ABCC8, ADAMTS9, ALX4, CAMK1D, CAPN10, CDKAL1, CDKN2A, CDKN2B, CREBL2, EXOC4, EXT2, FTO, GCK, HHEX, HNF1A, HNF1B, HNF4A, IAPP, IDE, IGFBP2, JAZF1, KCNJ11, KIF11, LGR5, NEUROD1, NOTCH2, PDX1, PPARG, SLC2A2, SLC30A8, TCF7L2, THADA, TSPAN8, WFS1
Column: pone.0064946.s003.docx-0-Gene
Caption: **Table S2**  Percent knockdown of target genes by siRNA pools. mRNA levels as determined by RT-PCR following transfection with target siRNAs.(DOCX)  Click here for additional data file

Genes (10): C12orf57, C2, C3, C4A, C5, C6, C7, C9, PLAC8, SUPT20H
Column: pone.0064946.s002.xlsx-Sheet1-Supplementary_Table_s1_Control_genes
Caption: **Table S1**  Control genes used in siRNA screening studies. (XLSX)  Click here for additional data file

Genes (11): BCL2, BIRC5, CDK5, EIF2AK3, ERN1, INSR, IRS1, IRS2, PLK1, SLC2A4, STK11
Column: pone.0064946.s002.xlsx-Sheet1-Unnamed_1
Caption: **Table S1**  Control genes used in siRNA screening studies. (XLSX)  Click here for additional data file

Genes (5): DDIT3, EIF2AK3, ERN2, NEUROG1, SLC2A4
Column: pone.0064946.s002.xlsx-Sheet1-Unnamed_2
Caption: **Table S1**  Control genes used in siRNA screening studies. (XLSX)  Click here for additional data file

Paper: PMC3688709
